Source: Rummagene, which extracts columns of genes from supplementary tables. Genes are given as human symbols even where the study used another organism, and not in the table's order.

Genes (6): BAG6, C6orf47, CLIC1, GPANK1, MSH5, PRB3
Column: v1.xml-Table_2-Guest; v1.xml-Table_3-Guest; v1.xml-Table_4-Guest

Paper: PMC5241186
